Paper: PMC12873462
Gene lists read by software from the paper's tables and supplementary files (Rummagene). Names were converted to human gene symbols, whatever the organism studied; row order is not kept.

Column: ERJ-00933-2025.nxml-TABLE_2-Protein_name
Genes (11): TNFRSF14, PLAUR, NUB1, F2R, BSG, BTN3A2, ENAH, AGRN, IFNGR1, LTBR, DFFA
